Paper: PMC10855538
Source: Rummagene, which extracts columns of genes from supplementary tables. Genes are given as human symbols even where the study used another organism, and not in the table's order.

Column: ijms-25-01794.nxml-Table_2-Gene_Symbol
Genes (33): ZNF414, AKAP4, ZC3H18, ZSCAN1, IFT74, SREBF1, CNOT12, ZNF329, SHKBP1, GPRC5A, COL26A1, HDGFL1, CCDC136, HES1, FICD, SMOC2, ZNF133, ZNF641, PTK2, TRIM34, ATF7IP, POLR1H, LIPE, REM2, APBB1, IRX2, ATG16L1, EMCN, ADAD2, PPARGC1A, GATAD2A, HDAC3, MOK
